Source: Rummagene, which extracts columns of genes from supplementary tables. Genes are given as human symbols even where the study used another organism, and not in the table's order.

Genes (28): REX1BD, ATP8B3, FKBP8, NPL, CRLF1, SLC35A3, COLGALT2, DOT1L, ONECUT3, RGMA, LINGO3, SPIN1, EEF2, ZFAND6, FAM78B, C1orf21, UNC13A, RGL1, CFD, ABHD17C, MICOS13, EDEM3, CREB3, OAZ1, SEC22B, TMEM59L, PLIN3, SSBP4
Column: 35.nxml--Unnamed_1
Caption: Fifty-one genes were identified within the SR and are presented in **Table 4**  SD-related data for annotated genes in the SR on scaffold 101 between 990,577 and 2,468,000 bpGene or SymbolPLIN3ZFAND6FAM108C1RGL1GLT25D2Novel proteinC1orf21EDEM3NPLSEC22BNOTCH2aSLC35A3FAM78BC19orf60CRLF1TMEM59LSSBP4FKBP8ELLaDOT1AmhOAZ1dkey-3k20.4ORGbLINGO3ATP8B3ONECUT3PIAS4aMAP2K2aZBTB7aTCF3aQCR10aMBD3bMYO5bUNC13AHMG20baEEF2SNORD37Rxfp3bCREB3CELF5aRGMAHSD11B1LbQIL1SPIN1CFDBTBD8aCYLIP1

Paper: PMC3276181
